Source: Rummagene, which extracts columns of genes from supplementary tables. Genes are given as human symbols even where the study used another organism, and not in the table's order.

Genes (6): ANXA2R, APOL1, H4C11, MACROD2, ZIC1, ZNF141
Column: kepi-10-01-989741.nxml--UCSC_Ref_Gene
Caption: β methylation >10% were hypermethylated (41/53, 77%; Table 2a) and 8/53 were hypomethylated >-10% (**Table 2b**)  Table shows the most hypomethylated DMPs (β value >−10%) in umbilical cord blood from FGR compared with AGA offspring. Columns show CG identifying site, chromosome number, chromosome coordinate, gene identifier, chromosome number, methylation β value, and adjusted P value for difference in mean β value between FGR and AGA offspring and M valueHIST1H4JAPOL1ZNF141C5orf39NDUFS6;MRPL36MACROD2ZIC1

Paper: PMC4622857
